Paper: PMC5025164 (part 2 of 2)
Source: Rummagene, which extracts columns of genes from supplementary tables. Genes are given as human symbols even where the study used another organism, and not in the table's order.

Column: pcbi.1005074.s002.xlsx-viORFs-Gene_symbol
Genes (563): ACACA ACAD11 ACAP2 ACLY ACOT8 ACP1 ACTA2 ACTBL2 ACTG2 ADAR AHCY AIFM1 ALDOA ALYREF ANP32A ANP32B ANXA1 ATAD3A ATP1A1 ATP1A3 ATP5F1A ATP5F1B ATP5F1C ATP6AP1 ATP6AP2 ATXN2L BAG2 BASP1 BAZ1B BEND4 BIN1 BLOC1S1 BORCS5 BORCS7 C10orf90 CALM1 CALML5 CALR CAPN15 CASP8 CBX3 CCAR2 CCT2 CCT3 CCT4 CCT5 CCT6A CCT7 CCT8 CDC37 CEP55 CFL1 CGGBP1 CHUK CKB CLPX CLTC COBLL1 COPB1 CPSF1 CPSF6 CREBBP CSNK2A1 CSNK2B CTBP1 CTBP2 CTSG CUL3 CUL4A CUL7 CUL9 CYB5R4 DARS2 DDA1 DDB1 DDX17 DDX19A DDX19B DDX21 DDX28 DDX39B DDX3X DDX3Y DDX4 DDX5 DDX6 DECR1 DEFA1 DEFA3 DEFA4 DHX15 DHX30 DHX9 DLG5 DMBT1 DNAJA1 DNAJA2 DNAJA3 DNAJB11 DSP DYNC2H1 DYNLL1 DYNLL2 EDC4 EEF1A1 EEF1A2 EEF2 EIF2B1 EIF2B2 EIF2B3 EIF2B4 EIF2B5 EIF2S3 EIF4H EIF5A EIF5A2 EIF5AL1 EIPR1 ELANE ELAVL1 ELOB ELOC ENO1 ENO2 ENO3 ENY2 EP300 ERH FASN FAU FBL FBXO3 FBXW11 FKBP8 FLNB FUS GAPDH GART GDI2 GNB1 GNB2 GNB3 GNB4 GOLGA2 GRPEL1 GTF2B GTF2I H1-1 H1-10 H1-6 H2AC11 H2AC12 H2AC14 H2AC18 H2AC20 H2AC25 H2AC4 H2AC6 H2AC7 H2AJ H2BC1 H2BC11 H2BC12 H2BC12L H2BC13 H2BC14 H2BC15 H2BC17 H2BC18 H2BC21 H2BC26 H2BC3 H2BC5 H2BC9 H3-3A H3-4 H3-5 H3C1 H3C15 H4C1 HADHB HAX1 HBD HDAC1 HDAC2 HNRNPA0 HNRNPA1 HNRNPA1L2 HNRNPA2B1 HNRNPA3 HNRNPAB HNRNPC HNRNPD HNRNPDL HNRNPF HNRNPH1 HNRNPH2 HNRNPH3 HNRNPK HNRNPL HNRNPR HNRNPU HNRNPUL1 HPF1 HRNR HSD17B10 HSP90AA1 HSP90AB1 HSP90B1 HSPA1L HSPA2 HSPA4 HSPA4L HSPA5 HSPA6 HSPD1 HSPE1 HSPH1 HYOU1 IFIH1 IGF2BP1 IGF2BP2 IGF2BP3 IGL IKBKB IKBKG ILF2 ILF3 IRF3 IRS4 ISYNA1 JUP KCTD9 KDM1A KEAP1 KHDRBS1 KHNYN KHSRP KIF3C KIF5B KLHL7 KNDC1 KPNA1 KPNA3 KPNA4 KPNA5 KPNA6 KPNB1 LARP1 LDHA LDHB LEMD2 LENG8 LGALS3BP LTF LYZ MACC1 MAD1L1 MAN1B1 MAP4K4 MARCKS MATR3 MCCC1 MCCC2 MCM2 MDH2 MIB2 MIF MOB1A MOB1B MOV10 MPO MRPL12 MRPS27 MTA1 MTA2 MVB12A MVB12B MYBBP1A MYH10 MYH14 MYH9 MYL6 MYL6B MYO1C MYO5A MYO5C MYO9A NAP1L1 NAP1L4 NBPF8 NEFH NHS NISCH NKRF NME4 NPM1 NUCLEOLIN NUDT21 NUP153 NUP98 NYNRIN OCIAD2 OCRL PABPC1 PABPC4 PABPN1 PAICS PCBP1 PCBP2 PCBP3 PCCA PCCB PCID2 PCMT1 PFKP PFN1 PGAM1 PGAM2 PGAM4 PGAM5 PGK1 PHB2 PHLDB2 PHLDB3 PIK3CA PIK3CB PIK3R1 PIK3R2 PIK3R3 PIP PLP2 POLD1 POLDIP2 POLR2A POLR2B POM121 POM121C POTEE POTEF POTEI POTEJ PPAN PPIA PPP1CA PPP1CB PPP1CC PPP2CA PPP2R1A PPP2R2A PPP2R5A PPP2R5C PPP2R5D PPP2R5E PRDX1 PRDX2 PRDX3 PRDX4 PRDX6 PRKCSH PRKRA PRTN3 PSIP1 PSMD12 PSPC1 PTBP1 PTMA RAB10 RACK1 RAE1 RALY RBBP4 RBBP7 RBM14 RBMX RILPL1 ROCK2 RPL10A RPL11 RPL12 RPL13A RPL14 RPL15 RPL17 RPL18 RPL18A RPL19 RPL21 RPL22 RPL23 RPL23A RPL24 RPL26 RPL26L1 RPL27 RPL27A RPL28 RPL3 RPL30 RPL31 RPL32 RPL34 RPL35 RPL35A RPL36 RPL36A RPL36AL RPL37A RPL38 RPL4 RPL5 RPL6 RPL7 RPL7A RPL8 RPL9 RPLP0 RPLP1 RPS10 RPS11 RPS12 RPS13 RPS15A RPS16 RPS17 RPS18 RPS19 RPS2 RPS20 RPS21 RPS23 RPS24 RPS26 RPS27 RPS27L RPS3 RPS3A RPS4X RPS5 RPS6 RPS7 RPS8 RPS9 RPSA RTCB RTRAF RUVBL1 RUVBL2 S100A7 SARNP SEC24C SEC31A SERBP1 SERPINA12 SF3B2 SF3B3 SFPQ SLC25A1 SLC25A3 SLC25A31 SLC25A4 SLC25A5 SLC25A6 SMARCA4 SMARCC2 SMARCE1 SMYD3 SNRPA SNRPD3 SNRPF SPAG17 SPATA7 SPIRE1 SPOP SPRR1A SPRR1B SPRR2A SPRR2B SPRR2D SPRR2E SPRR2G SPTBN1 SPTBN2 SRP9 SRSF4 SRSF5 SRSF6 SSB STAT1 STAT2 STAU1 STMN1 STUB1 SUMO2 SYNCRIP SYNE1 TAF15 TCP1 TFG TIMM50 TMEM109 TP53 TPI1 TRAF6 TRIM21 TRIM28 TRIM56 TSG101 TSGA10 TSLIG3B TUBA1A TUBA1C TUBA3C TUBA3E TUBA4A TUBB TUBB2A TUBB2B TUBB3 TUBB4B TUBB6 TUBB8 TUFM TXN UBR5 UNG UPF1 USP19 USP24 USP54 USP7 USP9X VAPA VAPB VAT1 VCP VMA21 VPS26B VPS28 VPS35 VPS37B VPS51 VPS52 VPS53 VPS54 WDR6 WNK1 WNK2 WNK3 WRNIP1 XPO5 XRN2 YBX1 YBX3 YWHAB YWHAE YWHAG YWHAQ YWHAZ ZMYND11 ZNF346 ZNF516 ZSWIM8

Column: pcbi.1005074.s002.xlsx-Co-IP_LCMS-Gene_symbol
Genes (1288): AARS1 AASDHPPT ABCD3 ABCE1 ABCF1 ABCF2 ABHD12 ABR ACADM ACAP2 ACIN1 ACLY ACOT9 ACSL3 ACTA1 ACTB ACTC1 ACTG1 ACTN1 ACTN4 ACTR1A ADNP ADRM1 ADSL AFF4 AFG3L2 AGK AHCY AHNAK AHNAK2 AHSA1 AIFM1 AIMP1 AIMP2 AKAP11 AKAP12 AKAP8 AKAP8L ALB ALDH3A2 ALDOA ALYREF AMD1 ANGEL1 ANK2 ANKFY1 ANKRD28 ANP32B ANXA1 ANXA2 ANXA5 ANXA6 AP2A2 AP2B1 AP2M1 AP2S1 API5 APMAP ARCN1 ARF1 ARF4 ARF5 ARFGEF1 ARFGEF2 ARHGEF10 ARHGEF10L ARHGEF19 ARHGEF2 ARHGEF28 ARL1 ARL8B ARMC6 ARMCX3 ARPC4 ASAP1 ASS1 ATAD1 ATAD3A ATG101 ATP1A1 ATP1A2 ATP2A2 ATP5F1A ATP5F1B ATP5F1C ATP5MG ATP5MK ATP5PO ATP6V1H ATRN ATXN10 ATXN2 ATXN2L BAG2 BAG3 BAG5 BAG6 BANF1 BASP1 BCAP31 BCAS2 BCLAF1 BDH1 BIRC6 BMS1 BPIFB1 BRAT1 BRD8 BSG BTAF1 BTF3 BUB3 BYSL BZW1 BZW2 C1QBP C1orf52 C3orf62 CAD CALD1 CALM2 CALML5 CALR CALU CAND1 CANX CAP1 CAPN7 CAPNS1 CAPRIN1 CAPZA1 CAPZB CASC3 CAST CAV1 CAVIN1 CBLL1 CBR1 CBX3 CCAR2 CCDC178 CCDC25 CCDC42 CCDC47 CCDC88A CCDC88C CCN1 CCT2 CCT3 CCT4 CCT5 CCT6A CCT7 CCT8 CDC123 CDC37 CDC42 CDC5L CDIPT CDK1 CDK13 CDK2AP1 CERCAM CERS6 CFAP20 CFL1 CHCHD3 CHD3 CHD4 CHD5 CHERP CHTOP CIAO1 CIP2A CIRBP CKAP4 CKAP5 CLIC4 CLIP1 CLIP4 CLNS1A CLPB CLPTM1 CLTA CLTC CLUH CNIH4 CNN3 CNOT1 COA3 COLGALT1 COMTD1 COPA COPB1 COPB2 COPG1 COPS2 COPS3 COPS4 COPS5 COPS6 COPS7A COPS7B COPS8 COQ8B CPSF6 CPSF7 CPVL CRAMP1 CRIM1 CRYAB CS CSDE1 CSE1L CSRP1 CTBP1 CTNNA1 CTNNAL1 CTNNB1 CTPS1 CTSD CTTN CUL4A CYC1 CYFIP1 DAP3 DARS1 DBN1 DCD DCTN1 DCTPP1 DCUN1D4 DCUN1D5 DDB1 DDOST DDX1 DDX17 DDX20 DDX21 DDX23 DDX24 DDX39B DDX3X DDX3Y DDX46 DDX47 DDX5 DDX55 DDX6 DEK DHCR7 DHX15 DHX30 DHX36 DHX37 DHX38 DHX8 DHX9 DIMT1 DNAAF5 DNAJA1 DNAJA2 DNAJA3 DNAJB11 DNAJB12 DNAJB2 DNAJB6 DNAJC10 DNAJC11 DNAJC7 DNAJC9 DNM1L DNMT1 DOCK7 DPM1 DPM3 DPY30 DRC7 DRG1 DSTN DYNC1H1 DYNC2I1 DYNLL1 DYRK1A E2F7 ECD ECPAS EEF1A1 EEF1A2 EEF1B2 EEF1D EEF1E1 EEF1G EEF2 EFCAB7 EFHD2 EFTUD2 EGFR EHD2 EID1 EIF2AK2 EIF2B1 EIF2B2 EIF2B3 EIF2B4 EIF2B5 EIF2S1 EIF2S2 EIF2S3 EIF3A EIF3B EIF3C EIF3D EIF3E EIF3F EIF3G EIF3H EIF3I EIF3K EIF3L EIF3M EIF4A1 EIF4A3 EIF4B EIF4E EIF4G1 EIF4G3 EIF5 EIF5A EIF5B EIF6 ELAVL1 ELOA ELOB EMD ENO1 EPHA2 EPPK1 EPRS1 ERCC6 ERH ERLIN2 ESYT1 ESYT2 ETF1 ETFA EXD2 EXOC1 EZR FABP5 FAF2 FAM114A2 FAM120A FAM76B FANCA FARP1 FARSB FASN FASTKD2 FASTKD4 FASTKD5 FAU FBF1 FBL FDPS FER1L6 FIS1 FKBP10 FLG FLII FLNA FLNB FLNC FMR1 FRG1 FRYL FUS FXR1 FXR2 G3BP1 G3BP2 GANAB GAPDH GART GATAD2A GBF1 GBP6 GCN1 GDI1 GDI2 GEMIN4 GEMIN5 GFPT1 GFPT2 GGA3 GID8 GIMAP1 GJB2 GLYR1 GMEB1 GNAI2 GNB3 GNB4 GNG5 GOLGA4 GOLPH3 GPI GPN3 GPRASP2 GPS1 GPX8 GRIN2A GRPEL1 GRSF1 GRWD1 GSPT2 GTF3C4 GTF3C5 GTPBP4 H1-0 H1-1 H1-10 H1-2 H1-3 H1-4 H1-5 H2AC13 H2AC18 H2AZ1 H2BC13 H2BC21 H3-3A H4C1 HACD3 HADHA HADHB HAT1 HBA2 HBB HDLBP HEATR3 HECTD1 HELLS HEXIM1 HK1 HK2 HKDC1 HLA-B HLTF HM13 HMGA1 HMGB1 HMGN2 HNRNPA0 HNRNPA1 HNRNPA2B1 HNRNPA3 HNRNPAB HNRNPC HNRNPD HNRNPDL HNRNPF HNRNPH1 HNRNPH2 HNRNPH3 HNRNPK HNRNPL HNRNPM HNRNPR HNRNPU HNRNPUL1 HNRNPUL2 HPCAL1 HRNR HSBP1 HSD17B10 HSD17B11 HSP90AA1 HSP90AB1 HSP90B1 HSPA1B HSPA1L HSPA2 HSPA4 HSPA4L HSPA5 HSPA8 HSPA9 HSPB1 HSPB8 HSPBP1 HSPD1 HSPE1 HSPH1 HUWE1 IARS1 ICMT IDH3A IGF2BP2 ILF2 ILF3 IMMT IMPA2 IMPDH2 INF2 INIP INPP5K INTS2 INTS3 IPO11 IPO4 IPO5 IPO7 IPO9 IQCB1 ITGA3 ITGB1 ITM2B IVNS1ABP JAK1 JUP KARS1 KCMF1 KCTD17 KCTD2 KCTD5 KDELR2 KHDRBS1 KHSRP KIF11 KIF1C KNTC1 KPNA1 KPNA2 KPNA3 KPNA4 KPNA6 KPNB1 KPRP KRT1 KRT10 KRT14 KRT18 KRT19 KRT2 KRT5 KRT6B KRT7 KRT73 KRT8 KRT9 LACTB LANCL2 LAP3 LARP1 LARP4 LARP4B LARP7 LARS1 LASP1 LBR LDHB LEKR1 LGALS1 LGALS12 LGALS3 LGALS3BP LMNA LMNB1 LONP1 LPCAT1 LRP1 LRPPRC LRRC59 LRRFIP2 LTN1 LUC7L LUC7L2 LUC7L3 LUZP1 MACF1 MAD2L1 MAGOH MAGT1 MAP1B MAP1LC3B MAP2K3 MAP4 MAP7D1 MAPKAPK2 MAST4 MAT1A MAT2A MATR3 MBLAC2 MBOAT7 MCM3 MCM4 MCM5 MCM6 MCM7 MDH2 MDN1 MEN1 MEPCE MFN1 MICOS13 MIGA2 MLF1 MLF2 MMS19 MOB2 MOGS MOV10 MRM3 MRPL11 MRPL12 MRPL19 MRPL47 MRPL49 MRPL9 MRPS14 MRPS15 MRPS18B MRPS2 MRPS22 MRPS23 MRPS26 MRPS27 MRPS28 MRPS31 MRPS34 MRPS35 MRPS6 MRPS9 MRTO4 MSN MTA2 MTCH1 MTCH2 MTDH MTPAP MTREX MTX1 MYBBP1A MYEF2 MYH10 MYL12A MYL6 MYO1B MYO1C NACA NAP1L1 NAP1L4 NAPG NARS1 NAT10 NCAPD2 NCAPD3 NCAPG NCAPH NCBP1 NCBP2 NCBP3 NCDN NCKAP1L NCLN NCOA5 NDUFA10 NDUFA8 NDUFAF4 NDUFS8 NEDD8 NEK5 NELFB NEMF NFIA NME2 NOC4L NONO NOP14 NOP16 NOP2 NPEPPS NPM1 NPM3 NSDHL NSF NSUN2 NT5C2 NUCLEOLIN NUDC NUDT21 NUFIP2 NUP107 NUP153 NUP160 NUP188 NUP205 NUP62 NUP85 NUP93 NUSAP1 NUTM2F OCIAD1 ODAD2 ODR4 OGT OPA1 OR4A15 OS9 OSMR P3H1 P4HB PA2G4 PABPC1 PABPC3 PABPC4 PABPN1 PAICS PAIP1 PAIP2 PARP1 PARP12 PBRM1 PCBP1 PCBP2 PCDHB12 PCNA PCYT1A PDCD6 PDHB PDIA3 PDIA4 PDIA6 PDPN PDS5A PELO PEX11B PEX19 PEX3 PFKFB2 PFKFB3 PFKL PFKM PFKP PFN1 PGAM1 PGAM5 PGK1 PGRMC1 PHAX PHB1 PHB2 PHC2 PHF5A PHF6 PHGDH PKM PLCD3 PLD3 PLEC PLIN3 PLOD1 PLOD3 PMS1 PNKD PNN PNO1 POLE4 POLR1C POLR2C POLR2H PON2 PPA1 PPFIBP1 PPIA PPIB PPIH PPIL4 PPM1B PPM1G PPP1CB PPP2CA PPP2R1A PPP2R1B PPP2R2A PPP2R5D PPP6C PPP6R3 PRAF2 PRC1 PRDX1 PRDX3 PRDX5 PRDX6 PRKACA PRKAR1A PRKDC PRKRA PRKRIP1 PRMT5 PRPF19 PRPF31 PRPF40A PRPF8 PRPS1 PRPS2 PRPSAP1 PRPSAP2 PRSS1 PRSS35 PSIP1 PSMA1 PSMA4 PSMA5 PSMB2 PSMB6 PSMB7 PSMC1 PSMC2 PSMC3 PSMC4 PSMC5 PSMC6 PSMD1 PSMD11 PSMD12 PSMD13 PSMD14 PSMD2 PSMD3 PSMD4 PSMD6 PSMD7 PSMD8 PSME1 PSME2 PSME3 PTBP1 PTBP3 PTCD1 PTCD3 PTGES3 PTRH2 PUF60 PURA PURB PUS7 PVR PWP1 PYGL PYM1 QKI QPCTL RAB10 RAB11A RAB14 RAB18 RAB1A RAB3D RAB3IP RAB5A RAB5C RAB9A RAC1 RACK1 RAD23B RALY RAN RANBP1 RANBP10 RANBP6 RAP1A RAP1GDS1 RARS1 RARS2 RASGRP1 RASGRP4 RBBP4 RBBP7 RBBP8 RBM10 RBM17 RBM25 RBM3 RBM39 RBM4B RBM8A RBMS1 RBMX RCC1 RCC2 RCN1 RCN2 RDX RFC1 RFC3 RFC4 RFC5 RHOG RIC8A RIMOC1 RIMS1 RIOK1 RNPS1 ROCK1 RPL10 RPL10A RPL10L RPL11 RPL12 RPL13 RPL13A RPL14 RPL15 RPL17 RPL18 RPL18A RPL19 RPL21 RPL22 RPL23 RPL23A RPL24 RPL26 RPL27 RPL27A RPL28 RPL29 RPL3 RPL30 RPL31 RPL32 RPL34 RPL35 RPL35A RPL36 RPL36A RPL37 RPL37A RPL38 RPL4 RPL5 RPL6 RPL7 RPL7A RPL8 RPL9 RPLP0 RPLP1 RPLP2 RPN1 RPN2 RPS10 RPS11 RPS12 RPS13 RPS14 RPS15 RPS15A RPS16 RPS17 RPS18 RPS19 RPS2 RPS20 RPS21 RPS23 RPS24 RPS25 RPS26 RPS27 RPS27A RPS27L RPS28 RPS29 RPS3 RPS3A RPS4X RPS4Y1 RPS5 RPS6 RPS7 RPS8 RPS9 RPSA RRAS2 RRBP1 RSL1D1 RTCB RTRAF RUVBL1 RUVBL2 S100A1 S100A10 S100A11 S100A2 S100A4 S100A6 S100A7 S100A8 S100A9 SAAL1 SAE1 SAFB SAFB2 SAMHD1 SAP18 SART3 SCAMP3 SCD SCYL2 SDF2 SDF2L1 SDF4 SDHA SEC31A SEC61A1 SEC61B SEC61G SEC62 SEMA6C SERBP1 SERPINE1 SERPINH1 SF1 SF3A2 SF3B1 SF3B2 SF3B3 SF3B4 SF3B5 SF3B6 SFPQ SGTA SHROOM3 SIKE1 SIL1 SKP1 SLC16A1 SLC16A3 SLC25A10 SLC25A11 SLC25A13 SLC25A24 SLC25A3 SLC25A5 SLC25A6 SLC2A1 SLC2A12 SLC39A7 SLC3A2 SLC7A5 SLC9C1 SMARCA4 SMARCA5 SMARCC1 SMC4 SMCHD1 SMU1 SND1 SNRNP200 SNRNP70 SNRPA SNRPA1 SNRPB SNRPB2 SNRPC SNRPD1 SNRPD2 SNRPD3 SNRPE SNRPF SNRPG SNW1 SPC24 SPEM1 SPIN1 SPINDOC SPTAN1 SPTB SPTBN1 SPTLC1 SPTLC2 SQOR SQSTM1 SRBD1 SREK1 SRP14 SRP72 SRP9 SRPK1 SRPK2 SRPRB SRRM1 SRRM2 SRRT SRSF1 SRSF10 SRSF11 SRSF2 SRSF3 SRSF4 SRSF5 SRSF6 SRSF7 SRSF8 SRSF9 SSB SSNA1 SSR1 SSR3 SSR4 SSRP1 ST13 ST3GAL4 STAT1 STAU1 STAU2 STEAP3 STIP1 STK38 STK38L STOM STRAP STRBP STRN STUB1 SUB1 SUPT16H SURF4 SYNCRIP TAF15 TAF9 TAGLN2 TARBP1 TARDBP TBC1D15 TBL2 TCF21 TCF25 TCOF1 TCP1 TECR TESC TFB1M TFRC THADA THEM6 THOC2 THRAP3 TIMM17A TIMM23 TIMM44 TIMM50 TJP1 TLN1 TMCO1 TMED1 TMED10 TMED2 TMED3 TMEM11 TMEM245 TMEM33 TMPO TMSB10 TMSB4X TMX3 TNPO1 TNPO2 TNPO3 TNRC18 TOMM22 TOMM40 TOP1 TOP2A TOP2B TP53 TPI1 TPM1 TPM2 TPM3 TPM4 TPP1 TPP2 TRA2A TRA2B TRAPPC14 TRAPPC2 TRAPPC3 TRAPPC5 TRAPPC6B TRAPPC9 TRIM21 TRIM25 TRIM28 TRIM5 TRIP12 TRIP13 TRIR TSC1 TSR1 TTC16 TTI1 TTN TUBA1A TUBA1B TUBA1C TUBA4A TUBA8 TUBAL3 TUBB TUBB2A TUBB3 TUBB4A TUBB4B TUBB6 TUFM TXN TXNDC5 TYMS U2AF1 U2AF2 U2SURP UAP1 UBAP2L UBE2M UBR4 UBR5 UBTF UBXN1 UCK2 UFL1 UGDH UGGT1 UGGT2 UNC45A UNG UPF1 UPF3A UQCC6 UQCR10 UQCRQ USP10 USP15 USP22 USP9X UTP15 UTP6 VARS1 VBP1 VCP VDAC1 VDAC2 VGF VIM VPS18 WAPL WDR26 WDR77 XPO1 XPO4 XPO5 XPO6 XPO7 XPOT XRCC5 XRCC6 XRN2 YAP1 YBX1 YBX3 YTHDF1 YTHDF2 YWHAB YWHAE YWHAG YWHAQ YWHAZ ZAP70 ZC3H15 ZCCHC2 ZDBF2 ZFP36L2 ZW10 ZWILCH
